Paper: PMC9525737
Source: Rummagene, which extracts columns of genes from supplementary tables. Genes are given as human symbols even where the study used another organism, and not in the table's order.

Column: DM2022-1487165.nxml--Predictor
Caption: criteria. In the univariable Cox regression analysis, thirty-seven LLPS-related genes were considered prognosis-related genes (**Table 1**)  The prognosis-related phase separation-related genesβABL1AKAP8ARCCNT1CDK1CPLX1DAXXDNAJB1ELNEN2G3BP1GOLGA2HNRNPA2BHNRNPABHNRNPFHNRNPH1HTR1AKMT2DKPNA2KPNB1MLLT1NUP98PMELPOU5F1PRNPPTBP1RAD23BSH3KBP1SNCBSOX2SPOPSYN1SYN2TNPO1USH1CWWTR1YAP1
Genes (36): ABL1, AKAP8, AR, CCNT1, CDK1, CPLX1, DAXX, DNAJB1, ELN, EN2, G3BP1, GOLGA2, HNRNPAB, HNRNPF, HNRNPH1, HTR1A, KMT2D, KPNA2, KPNB1, MLLT1, NUP98, PMEL, POU5F1, PRNP, PTBP1, RAD23B, SH3KBP1, SNCB, SOX2, SPOP, SYN1, SYN2, TNPO1, USH1C, WWTR1, YAP1
